Paper: PMC10207800
Gene lists read by software from the paper's tables and supplementary files (Rummagene). Names were converted to human gene symbols, whatever the organism studied; row order is not kept.

Column: 13058_2023_Article_1656.nxml--Gene
Caption: the I-SPY1 and BEAUTY studies related to 56 gene sets (listed in Additional file **2**)  List of the 17 gene signatureRSPO3FHL2COL4A6LCP2MCCC2TANKTHRA (AR7)MCM3TBXA2RMED1CD3GPDE2ACITED2NR1D2AGGF1RPS6KA4SNRPF
Genes (16): PDE2A MED1 LCP2 AGGF1 SNRPF FHL2 MCM3 RPS6KA4 MCCC2 NR1D2 CITED2 RSPO3 TANK TBXA2R COL4A6 CD3G

Column: 13058_2023_1656_MOESM2_ESM.xlsx-SupplementTable4-Unnamed_3
Caption: Eighteen of the 4**2**  Additional file 2. Supplementary Tables
Genes (441): GPA33 EFNA3 THEM4 TIMP2 ASPSCR1 FASN CCT3 LRRC71 LRRC45 TOMM40L GAA DUSP12 CCDC40 PEA15 DEDD TEX19 RAC3 SELP RPTN PRCC ARAP2 HAX1 ACKR1 NECTIN4 SHC1 LCE3E NCSTN FAM78B SYT11 TBC1D16 ENPP7 PIGM TSACC F11R S100A2 SMCP THEM5 SECTM1 GATAD2B FCER1A GCGR RAB40B CDC42SE1 MINDY1 RNF213 SLC39A1 NPLOC4 CHRNB2 APCS LCE2C FCRL1 POU5F1B SPRR2G CASQ1 PGLYRP3 RIT1 SH2D1B CBX4 TDRD10 DPT ADAM15 SETDB1 VHLL LY9 FCRL4 LCE4A POGK CFAP126 MCRIP1 KIRREL1 CYTH1 DUSP23 RUSC1 DCST2 CREB3L4 FCRL5 CCDC57 ARHGEF11 MTX1 FDPS LCE3B FH NOTUM PBX1 VANGL2 LENEP S100A1 S100A4 ATP1A4 ILDR2 FCRL6 S100A14 SLC26A11 ALYREF PRR9 KIFAP3 EXO1 TCHHL1 ACTG1 RFX5 BAIAP2 OGFOD3 INSRR ADCY10 HGS SH2D2A ENGASE SNX27 MLLT11 ATP1A2 NR1I3 SPRR2A IVL SLC16A3 POGZ ANXA9 SEMA4A P4HB FCRL3 LMNA FIRRM SGSH LCE1C SLC19A2 MSTO1 GBA1 PMF1-BGLAP ENTREP3 INTS3 MPC2 OLFML2B LCE1A CYBC1 CD7 QTGAL TIPE2 USF1 ZNF750 KCNN3 ATF6 ILF2 TRIM46 CHTOP KRTCAP2 CEP170 PFDN2 TBX19 BCAN FLAD1 KLHDC9 SPRR2B SLC50A1 VSIG8 METTL18 PSMD4 GPS1 OR10J5 S100A7A MRPL24 ZBTB7B BNIPL S100A6 FCGR2C FCGR2B CD5L ARL16 MPZL1 NARF F5 S100A10 B4GALT3 ASH1L RAB13 LCE1F NIT1 MCL1 NES FCGR2A TMEM79 SMG5 SLAMF9 PYGO2 ENSA SDHC WDR45B ARHGAP30 YY1AP1 PBXIP1 VPS72 SLAMF7 OR10J1 ITLN1 SEMA6C MPZ HSPA6 STIM2 TPM3 CRCT1 CD247 RFNG C2CD4D ITLN2 HEXD SLAMF8 TAGLN2 ARHGEF2 MGST3 CD1B ETV3 LCE5A PPP1R27 SPRR1B CANT1 LCE3D TBCD PLD5 COPA C1QTNF1 SLAMF1 RPS27 SPRR2E S100A8 MAFG ATP8B2 SCAMP3 FCGR3B THBS3 GPR161 KPRP NDUFS2 CFAP141 OPN3 TADA1 IGSF9 FOXK2 SLC25A10 LMX1A HRNR ADAMTS4 MEX3A METRNL MAEL CD84 METTL25B LCE1D CARD14 NME7 NTRK1 SIRT7 ANAPC11 TMOD4 RPRD2 DCST1 IL6R TARS2 PIP5K1A GABPB2 EFNA4 LCE2B TTC24 C1orf56 KCNJ9 FCRL2 CGN C1orf226 FSCN2 SLC25A44 ATP1B1 UCK2 LCE3A PI4KB DCAF8 FAAP100 LMTK1 BAHCC1 HAPLN2 CBX8 LGALS3BP SPATA46 DUS1L SPRR1A FN3K ETV3L BLZF1 LCE3C GON4L FCER1G DENND4B LTAP1 LRRC52 S100A11 CELF3 POU2F1 DAP3 LCE1B RGS7 CBX2 UBE2Q1 MEF2D CCDC181 NPTX1 GPATCH4 CKS1B S100A16 LCE2A HCN3 WDR64 TSTD1 S100A7 SSR2 SCYL3 PDE6G SPRR3 FCRLA CREG1 CRNN NOS1AP PPOX S100A12 SELL LYSMD1 CFAP45 ALDH9A1 LCE6A CD48 CHML MYADML2 DPM3 FCRLB OXLD1 DCXR JTB SLAMF6 KMO CADM3 SELE NHLH1 LAMTOR2 USP21 RPTOR PCDH7 KPLCE EFNA1 CSNK1D NPB FN3KRP S100A5 PCYT2 PMVK SLC27A3 S100A3 NPR1 RXRG RORC ZNF687 XCL2 RCSD1 EIF4A3 MRPL9 SHE FCGR3A AQP10 USP36 ARHGDIA TIPRL CRABP2 SPRR2F SDCCAG8 TSPAN10 ECM1 IGSF8 SPRR4 RXFP4 GLMP DCAF6 SNAPIN PRUNE1 CLK2 ADAR KHDC4 LCE2D CCDC137 ADAMTSL4 PYCR1 NUP210L CERS2 PSMB4 RHBG UBAP2L NAXE RBFOX3 PAQR6 KCNJ10 BGLAP NTMT2 TDRKH SLC38A10 UTS2R RAB25 MUC1 LCE1E S100A13 PEAR1 CRTC2 CD244 IQGAP3 UHMK1 CRP SFT2D2 CD1C CD1D SELENBP1 MAP1LC3C TCHH CD1E LINGO4 PKLR RIIAD1 PCP4L1 NDUFAF8 SCNM1 ISG20L2 PEX19 TUFT1 MRPL12 PMF1 CHMP6 PGLYRP4 APOA2 SPRR2D TMCO1 LELP1 CD1A UBQLN4 XCL1 S100A9 FLG TEPSIN OAZ3 UFC1 HDGF

Column: 13058_2023_1656_MOESM2_ESM.xlsx-SupplementTable5-Supplementary_Table_5_Somatic_mutations_observed_in_pre-NAC_TNBC_tumor_biopsies
Caption: Eighteen of the 4**2**  Additional file 2. Supplementary Tables
Genes (800): TNRC18 SOX1 EPHA10 DNPEP PDIA4 GOLGA6L2 EPB41L3 ADGRL2 RFX6 HSPA14 CNTNAP2 ROR2 UTP14C ACSM5 MAPK15 AKAP4 RTP5 ZNF277 FOXN2 TP53 EFCAB13 RAD21L1 IGSF10 HECW2 LIMK2 DSG3 EVC2 SKOR2 CPZ P3H4 ELP1 AXDND1 NAV2 CSNK1D SPDYE2 STKLD1 DNA2 STARD9 HNRNPUL1 SOCS4 NYNRIN SLAIN2 MINDY3 B4GALNT4 NADK2 PKP4 BDP1 KIF5B UFL1 SOX18 MYO18A ZNF654 MCL1 MATN4 LAMA5 PCOLCE ZXDA NUF2 SPEN ACACA AADACL2 ADCY6 CYP4F22 FOXD2 TNKS MS4A6A CNNM1 MCM8 C10orf71 HERC2 CYP4A11 RPS9 LRRIQ1 CBARP DBR1 CCDC171 KAT8 RCOR3 FKBP2 GRIN1 DAB1 DMWD ASXL3 COL12A1 LAD1 EPRS1 CNDP1 FER1L5 SEPTIN11 SMAD7 OR2M2 SEZ6L GID8 SUCNR1 CFAP46 C1orf56 EP400 FRMD7 ZBTB46 SHROOM1 DSTYK MUC12 CDH8 ERCC4 DTNB AK9 ARHGEF1 KRTAP10-4 SULF2 TTF2 CHMP2B CACNA1D NAA60 NOTCH2 PAK4 DLGAP2 CEP170 CRYAA SEC24A KDM6A PGPEP1L ADAM12 PCDHB11 ATP6V0D2 SEMA4C CTAGE8 MIEF1 SPANXA1 ASCC3 CCDC88C NIPSNAP2 IBSP AGTPBP1 SPMIP7 ALK STOML2 MUC6 CLASP2 LAMB1 LUZP2 CLDN5 NBPF11 EHBP1 PROSER3 DENND1B DTNBP1 GLIPR1L2 FRG2C ZNF717 PIK3C3 GDA FUCA1 FUNDC2 PRX H2AP FES ARHGEF2 MAPK13 TTK PPP4R3A COPZ2 PTPN4 MCM9 PRKAG2 PTMS ZDHHC24 TAF1 CDK5R2 NPEPPS KCNA10 FAM50B PCDHA8 SMARCB1 TMEM147 FBN3 EMX1 ZNF880 ANKRD52 BPTF UGGT1 TRABD2A TAS2R30 TTN CEACAM18 OR4L1 USP9X TXLNB PDE3B GPN2 MTFR1 DSG4 HS3ST4 CAND2 DRC8 HOMEZ SRRM2 EZHIP BRD9 ATXN1 ZNF292 HSPG2 MAP7 COL11A1 LILRB3 ZNF236 LPAR3 C2orf72 CCDC88B ROCK1 HOXA1 VSIG1 PRICKLE3 ADCYAP1R1 POLE ATP5MJ SIRPG TEX13A ODAD2 FSIP2 INTU OR13A1 OR13C2 PTPRU NASP UBQLNL KCTD8 ZNF311 CLVS1 DROSHA HLA-DRB1 PLA2G4F IL21R TCF19 KCNH6 KCNH1 SPTBN5 CA8 NINL CNGB3 ADAMTSL1 CPO ZBTB12 PPP1R10 PDPR ABCG2 NPC2 WNT6 MNMIP1 PRAMEF6 GJA9 MYCBPAP SH3RF1 FBXO10 APCS ZNF175 JADE3 FUT3 TMEM245 BMF MUC16 CACNA2D2 PRSS50 SSTR5 ZNF879 BCLAF1 F9 LGR6 ABCC4 CRACR2B C8A LPA TNK2 TRIM11 MID2 PSG6 ACAD11 TOR1B BTBD17 SNX19 ARVCF SLC12A8 TIA1 TMEM168 OR2J2 ZNF644 NF1 PTPRZ1 LRRC4 HSPA9 EFHB ZNF219 OR8H2 MRGPRX1 AFF2 HARBI1 TRDN SON PYGO1 MCC GFRAL FLNA STMN4 MDP1 TNS3 DMXL1 KAZN DTX1 GOLGA6B MISP ZC3HC1 GARIN5B SIGLEC5 FOXD3 CA11 CCNQ PDK3 SLC25A5 NOM1 WHAMM EPHB6 AQP10 BRCA1 CLCA2 H1-7 LRP8 EIF3M C12orf60 ASAP1 COL3A1 CECR2 RHOJ BNC2 FANCA CRYBA2 TRPS1 AGFG1 B3GALT2 OR5AP2 CRIP2 ZNF527 SLC26A9 PTPRQ ABI3BP DICER1 ARHGEF17 LDLRAD1 HYDIN TGFBI FITM2 ACSF3 TDRD6 DGKG JPH4 KHDC4 HSPA2 LILRA6 PKIG DOCK11 PARN FAM171A1 GPR158 PRR5-ARHGAP8 CDADC1 C4A JUND ENDOD1 SLFN12L CELSR1 ERBB4 PFKFB2 COQ10A MYH14 SPATA22 THY1 STXBP2 GRIK2 IMPDH2 ZNF32 IL17RE ENOX1 CHTF18 ATR SRR CDC42BPA BAZ2B TMEM132C FBN2 ASNS ALKBH1 CDC27 TRRAP TEK MAGEC1 SIGLEC16 SRL LCT GMNN FLOT1 VSIG10L CDCP1 TOPORS HDAC5 VEGFB FAT4 COX6A2 NCK2 USP24 MUC19 IFT38 PTEN METTL2B OR1B1 PALB2 MYH13 LAPTM4B RAI2 DHX57 SYNE1 GOLGA6L1 HBG1 OR51S1 APBA1 DLG2 INTS10 DPF3 BNIP5 TPRG1 ATP1A3 CASP9 ZNF555 MLIP SS18L1 MPP2 OGG1 APCDD1 PCDHA3 TMPRSS4 SCRIB PRDM11 ZNF594 DDIT3 DECR2 DMRT1 NKAIN2 ZFTA DSPP EVI5 CASKIN1 MARCHF11 RIPK2 CASTOR1 CDCA2 NR5A2 PCDHGB1 USP38 AHCTF1 DNAH9 WEE1 MOGS ZC3HAV1 HTR7 UGT2B7 KIF6 HMGN3 ATP8A2 ERF TRA2B WRAP53 VN1R4 IFI44L SOWAHA ALPK2 LATS2 NID1 USP35 SFMBT2 SLC38A8 PADI2 TMOD2 OTOF CCP110 VIT IMMT SRSF11 NPHS1 OXA1L RIMS2 IGSF9 GCSAML FAM90A1 KCNJ12 ITPR1 PPP3CB FAABTP AMPD3 GMEB1 PPP1R12B EPS8L2 OLFML2B OR2T29 SMAD3 SLTM COL5A3 PRDM12 BCR NIPA1 MYO15A CD244 PFKFB3 AHNAK CWF19L2 SLC29A3 ZNF836 PM20D1 TMEM267 FBL TNFRSF8 DDX4 LMNB2 RBMXL1 KRTAP5-8 OR1S2 LIG4 PRB3 GRM7 AMBRA1 SCN5A EMG1 PRSS35 SATB2 NRP2 MSH3 KIAA1549L IPO5 AP1G1 CSN2 IK ZNF407 AGL OR7C2 TRIM54 CFTR FREM3 CHRNG PDCD2 FBH1 NEBL GH1 NAP1L1 LEPROTL1 CYP2R1 TM9SF2 PARP15 MEFV DCT ODR4 U2AF1L4 ANGPT4 AEBP1 OR2T11 KLHL21 DAAM2 OTOP1 KRTAP10-10 C14orf93 AOAH PRDM16 GPRIN2 APOB SUPT6H PHETA1 B3GNT6 TMEM132D SLC16A2 BTN3A1 ADCY9 CD163L1 HRNR CUL7 DENND1A TTC39A PDE4DIP TM7SF2 SPTA1 RIMKLA RGL3 L1TD1 SCN11A SPTBN2 KRTAP10-7 VLDLR SRRT RYR2 KCNC4 ACAT1 CCAR1 FAM120C FRYL HIF3A ELAPOR1 PCSK5 TNIK KIRREL1 HOXA9 HLA-C KMT2C CCDC57 ATP2C2 ZBTB7B ARHGAP20 LPO NKX6-3 SCARF2 BTLA IQGAP3 SMAD4 RBM28 ATF6B NBPF10 ACSL4 EXOC3L2 PMF1 KRTAP10-6 TXNL1 TPRKB PIK3CG SNAI1 ABCD3 SYCP2 SLC6A16 GATA4 HP SPATA3 PRMT2 FBXO6 PLXNA1 COL22A1 PSEN2 BRD10 ZNF534 DYNC1H1 SLC9C1 TGFBRAP1 STXBP5L GIGYF2 RBMX HUWE1 BASP1 VPS35 ZBTB24 CYP4F3 TMEM205 PAPPA2 MDH1B CYP4F2 DCC RAD23B INO80E OR6Y1 SPATA6L CHAMP1 DNAI3 FAM171B C18orf63 HEPH TBCD SNX17 LRP3 SPOCD1 KAT6B NUP160 TULP4 SLIT1 GPR150 RGS22 DDX53 HLA-DRB5 MUC4 GPR179 NFIA ADCY5 C8B CELSR3 SCP2 MPHOSPH8 DPYSL4 PHF3 TOGARAM2 GDAP1L1 THEMIS KRTAP4-7 MYO16 UHMK1 IL17RA MYPN SDR16C5 CHAT CXorf66 OR8D1 TRIM26 HLA-B SORT1 AKAP8 TRPC5 IGDCC4 KRTCAP3 COL4A5 FNDC7 LCE3D MUC20 TAF5L TAS2R43 TMEM131L UBN1 EIF3H CITED4 FILIP1L SLC18A2 MYOM3 ZNF177 COL6A3 PIEZO2 OR14I1 ZFHX3 HLTF RPL3L C16orf96 PCNT NUDT5 OR6C1 ZYG11A HECTD4 CD84 L3MBTL3 MORC3 DIP2B UBXN11 ZFP62 FBXL13 ECE2 RB1 NCOR2 CCNJ GCKR ST18 TMIGD2 KRTAP1-3 DST TLR3 KCNIP2 SPDYE3 MEOX2 MICAL1 OR52A5 PRDM6 DHX30 ST6GAL2 JCHAIN THSD7B TLCD3A SLC22A1 DENND1C GOLGA6A ITSN1 ARMC8 CHRNA4 DGKD LARP4 IRAK3 CDH23 KRTAP11-1 WASHC5 RTL9 KRTAP4-8 STAB1 RYR3 TENM2 ZNF610 SLF2 ATP2A1 PRPF38B KCTD19 ZHX2 SSC5D AGGF1 SF3B3 CYP2A7 CLOCK TMCC1 TRPM7 SEL1L3 WTAP NBPF14 ALPI OR6C76 RBBP8NL SYNGR1 FBXO8 SPEG ZNF681

Column: 13058_2023_1656_MOESM2_ESM.xlsx-SupplementTable6-Supplementary_Table_6_RPPA_analysis_of_the_pre-NAC_biopsies; 13058_2023_1656_MOESM2_ESM.xlsx-SupplementTable7-Supplementary_Table_7_RPPA_analysis_of_the_post-NAC_biopsies
Caption: Eighteen of the 4**2**  Additional file 2. Supplementary Tables
Genes (236): ERRFI1 XPA MAPK9 RAB25 RICTOR DUSP4 BRD4 PGR BAD BCL2A1 PRKCA IGF1R JUN SMAD3 ARAF MMP2 CDK1 ITGB1 CTNNB1 XIAP PTEN CHEK1 JAK2 KIT SMAD1 STAT5A BAX FASN MCL1 BAK1 RPS6KB1 AKT1S1 BRAF MSH2 PRKAA1 ERBB2 NOTCH1 BBC3 CCND1 CAV1 SCD ERCC1 PDCD4 ERCC5 CDH3 EGR1 ATR ANXA7 NRAS CASP7 VDAC1 ESR1 NDRG1 ABL1 MT-CO2 RBM15 MAP2K2 PECAM1 COPS5 CCNB1 PRKCB YWHAZ SRC YBX1 BCL2L11 NRG1 GLS H3-4 SDHB IRS1 HES1 E2F1 BID CHEK2 TSC1 RHEB GATA3 PTPN11 ATM BCL2 TIGAR G6PD SERPINE1 DIRAS3 ACTB BCL6 KDR RAB11A TYRO3 NOTCH3 STAT3 EIF4E NDUFB4 YAP1 PXN CMC2 CD44 CDH1 MAP2K1 TSC22D3 HIF1A LCK CDKN1B CDC25C ANXA1 SYK MAPT CXCR4 CDKN2A SOX2 TP53 PARK7 BAP1 LDHA ATG3 CD274 GAB2 HSBP1 SHC1 WEE1 H2BW2 FOSL1 IRF1 RAF1 TP53BP1 TTF1 IGFBP2 CLDN7 ACACA COG3 MYT1 TFRC PRKCD ROCK1 SRSF1 H2AX RPA2 YWHAB FOXM1 TWIST1 FOXO3 CD276 CDH2 PTK2 TSC2 CCNE1 PARP1 YWHAE MKNK1 MAPK3 TFAM PCNA IGFBP5 SMAD4 EEF2 EIF4G1 EIF4EBP1 AR NR3C1 CDKN1A TGM2 HK2 AKT1 ERBB3 RAD50 XPO1 RBFOX3 EEF2K INPP4B TUBA1A MYH11 MAPK8 DVL3 VHL NR2F2 PYGM PDCD1 PDGFRB MET ARID1A MTOR PIK3R1 RPTOR GLUD1 PMS2 BIRC2 BCL2L1 RB1 SLC16A4 ETS1 ELK1 XRCC1 HSPA1A FN1 PEA15 JAG1 ADAR SLC1A5 NF2 PREX1 NFKB1 PLCG2 DPP4 PKM MSH6 COL6A1 AXL MAPK14 CASP3 RPS6KA1 VTCN1 NAPSA ERCC4 UBAC1 GAPDH XBP1 L1CAM RPS6 MYC BECN1 ATG7 PPIF ACVRL1 EGFR MIF ITGA2 RAD51 GYS1 PIK3C2A PDK1 MDM2 PLK1 KAT2A STMN1 SDHA PRKAR1A

Column: 13058_2023_1656_MOESM2_ESM.xlsx-SupplementTable10-Supplementary_Figure_10_Hazzard_Ratio_for_each_gene_individually_in_the_signature_in_BEAUTY_and_I-SPY_respectively
Caption: Eighteen of the 4**2**  Additional file 2. Supplementary Tables
Genes (17): THRA TANK RPS6KA4 FHL2 MCM3 LCP2 MED1 SNRPF PDE2A CITED2 MCCC2 RSPO3 NR1D2 AGGF1 TBXA2R CD3G COL4A6
